Paper: PMC5940770 (part 19 of 49)
Gene lists read by software from the paper's tables and supplementary files (Rummagene). Names were converted to human gene symbols, whatever the organism studied; row order is not kept.

Column: 41598_2018_25357_MOESM4_ESM.xlsx-Pathway_database-Unnamed_73
Caption: we queried the induced DE genes in the MSigDB database32. Nine of the top 1**5**  Supplementary table 5
Genes (508): CACNG5 GCLC PDE3B FTH1 SV2A TAB1 LHPP GLMN GBP1 CFHR1 ARIH1 MAP4K1 CD40 KCNH1 KCNE1 CYC1 GGA3 OR13C9 PCF11 CCNT1 KCNA2 MYL7 MMP20 UBA52 CCL21 PSMD9 NAA16 RABL2A PDE1A NCK1 GATAD2A CNTFR FYRD1 NCOA6 C1QC KRT75 MYH6 EIF2S3 GTPBP4 SYK SMURF2 CD2 GNA15 KRT15 CREBZF NOD2 GNG7 PLA2G12A TERF2IP GGT5 CEBPD CCND1 DNM1L NRAS TLR8 SHC1 CLEC4M F2R CLDN16 PKHD1 STK26 MAL CDC20 CPSF6 FAS MARCKS PPARGC1A MYCBPAP CD27 TSPAN7 PLPP1 PAPSS1 CAPZA1 FPR1 PEPD UBE2E1 POMT1 PHKG1 PSMB7 CCNT2 RPL18 MAPK3 GABRA4 MYO3A GLI1 TEC IFNA2 GLS KCNJ1 BMP7 ITGA2 DHX38 S100B RPL26L1 CELF2 MXI1 MED14 STRADB CORT SLC7A7 ERN2 CCKAR PSME2 MC5R GHRL SLC8A1 UQCRB CXCL1 KCNS1 SMC3 EREG CDKN2C RPS3 EED DDB1 RPSA H2BC9 COPS2 EGFL6 FSCN2 DUSP12 TWF2 CIAO1 PTPRN2 RAF1 PRKAR2A GPD2 SLIT1 GTF3C5 RPS6KA5 TUBA1A ARAP3 ERCC5 PRKCB BIRC5 UCP3 PREX2 ERCC6 TPD52 BAX TIMM17A PALM RHOB COL4A3 NKD2 MAP3K13 ERCC1 ITGA11 WNT1 P4HB PARP1 POLR2D CKMT1A UGT2B7 SPCS1 PAK1 HDAC1 ADGRG5 FGFR2 SP110 GNG3 FGF16 H3C6 PFKFB1 LSM3 INPP5E BCAS2 NRSN2 PDS5B GALT DHRS9 ATXN3 MMP24 RPL30 MTOR GALNT5 CLDN14 PIK3R3 ECHS1 CD24 HNRNPA2B1 DRD1 UQCR10 SCN7A PRKAR1B BTN2A1 GCK SDHD ETF1 SHC2 ERBB3 PEX14 TUBG1 GABRA6 BNIP3L EDF1 MSH6 DGKE SKIL KLRC4 CENPF RPS27A NRBP1 CPM HPSE PPP2CB GIPC1 STX16 EID1 SPACA3 PRM2 XRCC4 DAZ1 RNF144B MRE11 CSNK1E RPL17 FOXC1 CALR BMP2 NDUFA11 IPO5 SUGT1 KCNK16 GATA2 HS3ST3B1 PSME4 ATP2B2 NUP214 NECAB3 PTTG1IP GALNT6 IL21 HLA-G PIGH PLCG1 EPAS1 OR1S1 TGFB2 COP1 MUC2 PGD ART3 CBL BCLAF1 CDC6 CDK5RAP3 RPA4 PALS1 FOXP3 PSMD4 FGD3 EIF1AX MCL1 RPS6 CHPT1 AMFR PSMC1 NHP2 CARD8 CENPQ SCN1B KAT8 IFNA4 TNFRSF1A ATF6 WNT10B PAM GOLGA5 GNB2 E2F1 CUL1 CHRNB1 CD34 DEFB1 PBX1 KCNJ3 AURKAIP1 E2F3 CHRNA1 HLA-E ATP6V1A PNPLA2 CBLC BIRC2 DVL1 TRAF2 PYGM TRAF6 PABPC1 RPN2 TXNL4A SLC5A11 SHROOM3 H3C13 SF3A2 NLRP12 CCL23 FGF4 CLCA4 ROR1 EFNB3 AGPS ANXA5 FST SRD5A1 CD79A PAK6 STX2 RELA PSMA8 POLR3C HCRTR1 PSMD2 TRIO UBB MC2R PBRM1 FOXL2 MSTO1 RTN4 ZNF146 ASH2L NFYA SGCG GNB3 DYRK3 GCLM NCBP2 GGT7 COX8A IRF7 PTN DGKB CD40LG DLG4 KCNJ15 SRPK2 SULF1 LMNA F7 PLA2G1B LRR1 RPAIN CXCL3 SMPD3 GNA14 BMP4 PIK3C3 SRSF2 PSMA3 RPS6KA1 GLP1R RBM25 MAP3K5 ZMYND11 DEFB4A DDB2 CRTAM POLH PIK3CD NECTIN1 KCNK7 MRPS18C NRIP1 DDR1 SSR3 DNAI2 TRPC4AP SLC1A6 FOXD3 POLR2J CYP2C19 TPP1 MNAT1 IFNGR2 MED23 MCM7 PLPP3 SLC6A6 HES6 SUB1 ARPC2 SGCB KISS1R YWHAH CDCA5 ADRB3 PI4KA MKNK1 TLK2 ERGIC3 CCDC88C PXMP4 IFI6 MYO1C CRYBB1 EXOSC1 MBIP DHX9 DPYSL3 FBXO3 LDB1 SRC HDAC3 MAP4K4 GLUD2 IGF2R WASF2 KIF5B ASAH2 PIK3CB NT5E ATP5F1D POP1 CLCN3 SRGN SCN4A SMAD3 XDH IL17B TLR6 GADD45G DLGAP5 GAL MAPK7 FGF2 NDOR1 GABARAP CERT1 NUP133 SGO1 NDUFS1 RPL29 RIPK1 GRM3 NECAP2 PLA2G4C HTATSF1 CCS KCNC3 COL5A3 DMRT1 TGFBR2 PSEN2 CXCL12 MAML3 KATNB1 DNAJB9 NOTCH3 TATDN2 DPM2 ID2 SEC61B AQP7 CD59 KIF11 GFI1 NDUFB2 LSM6 IL12B MAPK1 SEC24D ATP5F1B KPTN EDN1 KCNE2 OCRL SOS2 PTEN FBN1 CBY1 CDKN2B IGFBP6 XPO1 SLC1A3 JMY IGF2 FBXL4 ALDH4A1 UBE2K PRKACB RAD17 TMED10 PIGV LIMS1 TINF2 LAMB1 SCG2 EIF2B5 TLR4 CEP57 PSMB10 SGCD AMTN S1PR3 LIN7A SIRPA CYP3A5 PPP1CB PPP3CB UBE2D1 BTG1 EXT2 CENPL NR1I3 PRKAR1A CD79B

Column: 41598_2018_25357_MOESM4_ESM.xlsx-Pathway_database-Unnamed_74
Caption: we queried the induced DE genes in the MSigDB database32. Nine of the top 1**5**  Supplementary table 5
Genes (498): PIK3CD KDM5B PDE4A CD81 COL6A3 GABPA IFIT1 MLST8 GNB4 ATF4 SOD1 TIMM17B SRRM1 DYRK2 UBE2I DEDD DMRT2 DHRS2 CCT8L2 SPHK1 DDR2 HGS BTK SQSTM1 GLA CCND1 STX4 ECI2 PSME4 CASP10 MAPKAP1 VAV1 GNA15 POLR2E NT5M MCHR1 TBX1 ID3 CYP2C9 PIK3R1 PAPSS2 KCNJ4 PAK2 KCNK17 NOCT IL17F KDELR1 AP3S1 ASGR1 IL21R CENPM SP1 FASTKD4 KCNG2 PCBD1 GCK PSMF1 CLN3 PLPP3 GNG8 SUDS3 PNPLA3 SLIT2 PSME1 EGFR EDN2 NLK PSMB2 DAZL S100A12 MYO3A MTX2 NDUFA12 PDE1A ITGA2 CLEC11A FPR2 CCND2 NCBP1 CEBPG PIK3CG SIRPG OPHN1 OR1S2 PI4KA PIGK HCRTR2 CFP TP53 GLI2 PAK5 CDK6 PURA AGXT MCM8 PLEK2 KDM5A KCNJ10 SLC1A4 FOXN3 ANKRD20A1 GGPS1 SEC61G FGF5 MBD1 CLCN1 PIM2 AGO1 ELAVL2 SAG RBM8A DOP1A CIRSR MYL9 CXCL10 IFNK ATP7A LRRC41 BIRC6 FGFR1 PLPP2 GALR1 DPYSL4 USP39 MC3R E2F6 NOTCH4 MAS1 COL4A4 TUBG2 LIMA1 DEFB103A EDNRA BMPR1B RTN4RL1 DLX2 MAPK14 DGKD HLA-F UQCR11 KCNC4 BTN3A1 NLRP12 NOD2 GABRB1 MED17 UQCRB SCN9A IFNA7 POLR2K PSMC2 ITGA2B RPS27L GAPDH TAB2 LIMS3 FCN1 PIK3R5 NDUFS1 FOXD4 PPP1CC CD72 LLGL1 PHF12 CENPT CCL24 CD83 GNE WASF3 GCLC SEMA3B ERCC4 PBX3 IL10RB SPINK5 FAF1 HIF1A NUP37 RTN1 RPN1 ATG12 BMP4 MDFI SCN5A STUB1 DNAL1 NRAS HFE SGCD EIF3A SYK GHRL RECK TNN PTEN TMED4 PROK2 EREG MED24 TERT HDAC3 RIPK2 TARDBP KLRD1 LTF SRSF4 MRAS NDUFB3 CD52 IL17C PDE1B WNT10A TNFSF13 UBE2E1 MPO NPM1 RPL18A C1S PGLS IL12RB1 POLI PSMA4 HS3ST4 TPPP ARCN1 BCL10 SGO2 FBXO22 RAD50 MMP23B CHD1 F9 H3C7 GABARAPL2 SGCG SMPD4 GRM4 XPO7 GNG4 GHSR TNP1 HACD3 CLCN4 SEC31A POP4 UBA52 PRKACA TLN1 PAM LSM4 STAT1 PLA2G15 CRB1 EGF GBP2 DCSTAMP LHX1 CP PEX12 DHX8 TSPAN8 CBLC SLC8A2 SULF2 CIDEA PLOD1 PLA2G2A FGD4 PSMB8 ERP29 TFAP2A CXCL5 PSMD3 HIPK3 IP6K2 SCN2A CREBBP NOTCH2 CCKBR HDAC10 CD36 CDKN2A OR13D1 MPG OCRL MSRB1 DGKG PRKACG ATP5F1C LMNB1 MAGOH BCOR SSX1 SOS1 QSOX1 CCS RPS6KA5 TRAF6 UBE2N GGA1 ELF4 MAP4K5 GLRX NLRP14 NR2C2AP UXT KCNS3 CHGA PTP4A2 PSMB1 MUC5AC CARD8 ADRM1 CDC27 PRKAR1B KIFAP3 F10 PML CCDC88A DPM3 RPL31 POLR3D CD27 KLK8 CHST11 THEM4 MYH7 CRYBB2 FURIN MICA CUL2 ALDH5A1 PRKCG CDC42 CCL25 RPS3A EPC1 TGFB1 CST7 CYCS PHF5A MFN2 PIK3R4 PSMD5 GAP43 EXOSC10 STX18 CAPG PIGZ MYH9 KIF15 NLRP3 SLC25A1 PLA2G5 CDK5R1 FGF17 MAP4K2 GABRA5 CAPZA2 FTL DNAJC1 NMT1 CXCL13 MYH10 GFI1B NCK2 CREG1 CLDN15 CXCL8 SMC4 CSNK1G2 GRHL1 COG2 PRSS2 DMBT1 CDKN2D SORBS1 RNF217 SF3A3 CHRNB3 FYRD1 ARL2 GBF1 PSEN1 AQP8 ZNF136 EHF INPP5J SRSF3 COLEC12 ADGRF4 AMOTL1 RHOBTB2 PTPRO SMC1A FPR1 FGFR3 COPS5 PPP2R1A SLC7A1 GTF3C6 TUBA1B MAP3K2 SLC7A8 BOC ERBB4 NDUFS2 GFUS ATP2B3 NFYB FOXO1 SEH1L MSH4 KCNQ1 ENDOU DNAI2 DLG4 KCNMB1 SLC8A1 RPS6KB1 CYP46A1 MAP2K3 KCNH2 TYR CD28 PRKAR2B GALNT7 KCNA3 PRKAR2A PAIP1 MLX RXRA RPL3 MRPS21 KCNJ2 ERN2 GLS2 RHOD BLK TNFSF10 SLC1A7 RABL2B MAP3K6 KRT85 CD68 NUP35 ZAP70 DVL2 PEX1 SLC5A2 CGA GNB3 PDS5B S1PR4 CD40LG YEATS4 OPTN TMSB4Y UNC5C JUNB GLYAT CKMT2 RPS6KA2 MAP3K9 NECTIN2 RANBP2 SSTR1 FAM156A SV2B DIRAS3 UBE2L6 ASAH2B PHKG2 SCP2 H4C14 PCOLCE AURKC IDE ITPK1 TLR9 PLA2G12B KRT16 CTDNEP1 CRHR1 HS3ST3B1 GOSR1 ATP5F1E EIF1B CCNT2 MOB1B SPN GYS2 AVIL ARPC3 HNRNPA3 NTF3 CHRNA2 FBXO6

Column: 41598_2018_25357_MOESM4_ESM.xlsx-Pathway_database-Unnamed_75
Caption: we queried the induced DE genes in the MSigDB database32. Nine of the top 1**5**  Supplementary table 5
Genes (494): MYH9 DNAH9 ALG1 TIAM1 IL27 GLIS1 DYRK3 CCND2 ANO7 ID4 PPP2R1B CLCN2 SFSWAP SDF2 ELF1 TAF1 PNP IDO1 CDK5 GLB1 ERN1 TPPP PSMD6 CD55 TNF PIK3CG RTN4RL2 MAP3K3 H2BC11 INPP5K PLPP2 HPX SRSF4 GLCE RXRB ZNRD2 DNALI1 ST6GAL1 PIN1 ATP2C1 GSS PCOLCE2 FOXO1 SLC25A17 DNM1 ELL2 GLMN HIPK2 SCARA3 KCNMB2 NECTIN1 TAP1 POP7 BDNF M6PR TGFA IFIT2 CRYBB3 ATP5F1D GNG5 ERCC2 GHRL LHX3 IFNW1 MC2R MICB TAB3 RAB3GAP1 ARPC4 EIF2S3 COL4A5 POLR2F CAPRIN2 POLR2A CWC22 NDUFA13 KIF1B MARK1 CRABP2 PSMF1 CFTR LPXN PREX1 CXCL6 H3C8 PLXNA1 GMNN NUMB TYRP1 RNF7 ATF5 PNMA1 NRSN1 DVL3 EXOSC9 ATP5MC1 RBMX EDN3 CTLA4 RAB11A HNRNPAB TSSK6 IL17F VAV2 CENPN UBE2D1 EPO KAT2A PLA2G2C SSTR2 FCN2 STXBP3 SCARB1 SV2C FGF6 CDK7 DHX9 MYO18A BAAT THY1 RPL30 PI4KA FAF1 DGKA LRSAM1 CD38 HS3ST5 SORBS3 KMT2A IFNAR1 CXCL11 GIP CEBPZ CLN3 SSRP1 CCT6B PSME2 EDEM1 PNPLA8 KCNH3 ATP7B CHN2 PRSS3 MAD1L1 FIS1 CD7 GRM5 MAP2K1 PRKCA RPS27A NUP62 BCL3 SMC2 PDE4B VWC2 PAX1 PSMC3 RPS6KB2 SRSF1 GCK GNB4 CECR2 NEBL CSNK2A1 VAV3 MAPK11 TCF7 SF3B1 CD86 TPP1 CREM PRKAR2B IRF1 WNT10B MYO5A CHRNA7 FOXP3 GAPDHS STAB1 RAD51 SLC5A3 MAP4K3 TAS2R16 PMF1 RPL19 DOP1B CHD2 NPAS2 PBX4 CYP39A1 PTEN PTP4A3 SCN7A SELENOS IL12RB2 GNGT1 GRB2 SLC1A5 KCNK18 ITGA3 DOCK2 FGFR4 EIF2A MED20 CDIP1 MMP24 TUSC3 NME5 PHF21A CDH13 CCDC88C CAPZB TINF2 MLXIPL HLA-G SIAH1 PSMB3 SEMA4F PPP2CA MRE11 TP53 AMTN CRHR2 ARF6 MYO6 IL13 FXN NR2E1 SLC7A9 APAF1 INS KCNV1 MT-CYB LYZ HADH STRADA GCLC HCLS1 CBY1 KRT17 SPHK2 BMP10 PIK3R1 KRT9 RAC1 CCND3 POP1 PSEN2 HMGB1 ZNF148 PRKX TXNDC2 GOSR2 TGFB2 CYP4A11 RHOG NDUFB4 ASH1L CASP2 ZBTB16 CD28 PARN PSMB10 BMX CES1 SLC20A1 CASP10 TRADD SKA1 PRG3 TIMM23 POLR3F DOLPP1 LATS1 MAPKAPK2 TGFB1 NUDT2 RERE CCL27 NDUFS4 FGF18 GCM1 GALR2 UQCRB NMT2 UQCRC1 CDK5R2 PLEKHF2 GOLGA4 GABRB2 MYH1 CEP135 ITGA2B NUP37 ZBP1 KCNJ5 SUFU PLCG2 PDPK1 DNAL4 MSH5 EIF2AK1 STUB1 AFTPH MDFIC KCNA4 CXCL14 MYH6 SLC7A10 PLA2G6 H4C15 POLR2L NOVA1 OR13F1 OR2A1 BOK BNC1 COL7A1 CHM DPYSL5 OCLN CRX MTNR1A WASL FOXO4 PTCH2 HSPA5 CD3D PDE1B KCNJ12 FPR3 EIF3B PSMB9 PRKAR2A DEFB103B CCL11 GHSR GML AQP9 NCOA6 CHRM1 SRSF5 GADD45B POLR1G PIK3R2 MIS12 HDAC2 KDELR2 CSK MTOR SCN2B KCND3 SOS2 MED26 RPS28 SREBF1 PLCB1 GATAD2A PSMA5 SUCLA2 FOXE1 CRHR1 AHSA1 PHEX PTK2 GALT CLCNKA NID2 GABRA6 CLN5 CHRNA3 SCIN OIP5 KLC1 SLC16A1 MECP2 GNAL BTNL3 RENBP DGKI PHB1 JAK2 IL22 CPOX LRPPRC BLNK CUL3 NECTIN3 FLNA PDE3B GNB5 PAK3 INHBA LSM5 RPS6KA3 PIK3CA FBXO7 GALK1 EGLN2 C2 VCL GNG7 STAT2 GLUD1 EPGN SHC1 SMARCA1 KCNH2 NUP43 CLDN16 DIRAS3 MC4R POLL CCR2 GZMA HOMER1 NTF4 LGMN PURB KCNQ4 PRKACB MAML1 THBS1 COG3 TMEM101 EXOC5 MRPS22 MAP4K1 BECN1 CNOT8 CD59 DCT NDUFS3 CHST12 GGN HIPK3 CDC42BPB DGKE RPL17 MRC1 GNPDA1 PSMD4 TRIB3 PLA2G1B RPTOR TFDP1 SLC25A11 PDIA4 ESRRG TUBA1C RTN4 PEDS1-UBE2V1 KCNJ3 SLC8A3 PIGO MYL11 DLX2 ADGRF5 ECD AXIN1 SGCE STX7 BMP7 ERCC5 PKMYT1 PEX6 GALNT8 CITED1 S100B FAAH HFE TPD52 COL10A1 CKLF KHDRBS1 RPS4X NOP58 PTPRR FAP F11R ART1 MYO9B DLX5 ATG3 EID1 PALM GEM IFITM1 PAIP2 TUBGCP2 CCL26 DNM1L CHRNB4 FGFR3

Column: 41598_2018_25357_MOESM4_ESM.xlsx-Pathway_database-Unnamed_76
Caption: we queried the induced DE genes in the MSigDB database32. Nine of the top 1**5**  Supplementary table 5
Genes (490): ELF2 KCNH4 PIGS PAIP2B DRD3 F2 CSN2 ARL6IP5 POLR2G EIF3C ERP44 H2BC12 TGM3 CD3E SRSF6 MC5R DRD2 PAK4 ARPC5 GLDC SLC25A10 CELF1 DGKK GNS SFTPD CHST2 CTSC MAML2 EDNRA MSH2 RYR2 IL15 GNGT2 PSMB4 EDEM2 DLX6 HRK STAT3 ANPEP FBXW2 ART3 COG7 PLEKHG2 ANKH CLCNKB PIF1 TNFSF14 GAPDHS CEP164 HDAC6 CREB5 RPS29 RAB3GAP2 GBE1 CXCL12 FGF19 CD38 GLIS3 COL5A1 CX3CR1 IL22RA1 E2F1 NR1D1 ROCK1 GML AGER PDGFA WRAP53 PAM PPP2R2A CASP3 APC2 KLF10 SRC IFNL1 GNB5 TRAF3IP2 PKDREJ SART1 ARFGEF1 CTBP1 GRHPR GSPT1 RPL31 ATP5MC2 NUP85 AR TCF7L1 SMC4 SCN8A ELAVL2 GCLC PAK2 CUL4A TNF MEIS2 POU2AF1 GSN PPARA GALNT9 PLA2G2D MYL3 FOXO3 MTNR1B KCNE1 CRIPTO ATP5F1E CITED2 SIAH1 NOTCH4 CADM1 C3 PTPRS WASF2 GSTA1 RAD9A CDK5R1 UQCRC2 UQCRC1 SAA1 LAD1 TUBGCP3 ZNF675 DNAJB13 TF ATP2C2 PCNA HPRT1 PSMD7 YES1 PLG CYP3A4 TLN1 GFI1B ELP2 PIK3R2 MAD2L1 UBE2N CDH23 BOLL SLC25A15 SUGT1 PSMA6 POLR2B FAH RASGRP1 NRIP1 RAF1 PPIH NARF CARTPT SPON2 PLK1 KRT2 SUPT16H EIF3A TAF10 PIK3CB PSMB2 NDUFB5 DEFB104A FSHB RPL18 PRKACG MALT1 GALR3 LSM6 GOLT1B LSP1 PRKAR2B STRADB GNG7 PTTG1 FOXE3 CCND3 EIF2AK3 HADHA JMJD1C PSENEN TP53 IFIT3 GRM7 GABRB1 PLXNA2 FGF7 OR2A12 FDX1 GNG3 ATRN RAP1A CENPO SCN4A GM2A DSE MMP28 ADGRA1 EREG INPPL1 FLT1 SGCG HMGB1 MAP3K4 GMEB1 CD70 MAP4K2 SLC1A6 RHOH RAD51 ERI1 BCO1 PSMC1 SHC1 STIM1 GBP1 IL19 PSMC4 SKA2 STAB2 CCNT1 PIK3R1 MC3R CASK PTS SAE1 TSC2 ICAM1 GABRB3 BMP2 CLEC4M VWF INSR CLDN17 CDK7 NMUR1 GLE1 POLQ POM121 DGKG EGFR CXCL16 FURIN H2BC26 CCT8L2 RXRG PLA2G2A CDKN1A CD3G TUBA3C SERPINB13 ITGA3 STT3A MYO6 CLCN3 PLEKHF2 ZNF157 SYNJ1 DGKD PPP2CB MSR1 CHML EID1 FOXL2 NPY2R ATP12A YWHAG BNIP1 CGA CLPX PDE4C AICDA KNG1 PHLPP1 CRHR2 COL8A1 MAP4K4 FOXD3 DLX3 AXIN2 VAV3 CASP2 SCP2 SLC16A3 MRPS24 NUDT5 TRAF6 BICD1 PLCB2 CDC42EP3 EIF2AK1 CLN6 DOP1A GFI1 PDPK1 CRK HACD1 HS6ST1 SSTR3 MFGE8 SLU7 COL18A1 ILF3 KAT2B NECTIN2 FADS1 NDUFS4 NBN GNL1 KCNJ4 SLC20A2 LDLRAP1 GLUL PLAA CXCL8 NR4A1 SYN3 KCNMB3 ODAM GLI3 TIMM50 ECE2 NNT S100B H3C10 TXNRD1 KCNIP2 TMEM9B CDK5RAP1 NRSN2 CHIA RAB14 GIPC1 DDX11 CCL11 SF3B6 PKMYT1 CHRNE CST6 GOLGA5 HEXA PLEKHG5 PIAS2 UBA3 KCNJ14 BNC1 HMGA1 CD96 PATL1 SMS BNIP3 FFAR4 IFNAR2 SYK KCNJ6 KCNA5 RAC2 FOXP3 GADD45G DDAH2 CHD3 PRKG1 COL11A1 LSR HDAC1 CD74 PSMD5 THBS1 NCR1 NCF1 CSNK1A1 ALG3 TSPYL2 PNO1 DIRAS3 CD24 SEC22A KDELR3 CDC123 TSC1 RPS6KA4 MINK1 GALR2 NAGPA TAP2 ERN2 PCDH18 IGFBP6 TGFB2 CHRNA4 PPT1 MED1 TIAM2 TDP2 DNALI1 MOAP1 GTF2H1 MYH10 MAPK3 SRSF10 RPS4Y1 HPX RPA1 PPP1R8 NTRK1 HNRNPF CHST13 NR2E3 POLR3G NUP43 OR13G1 MAP2K2 HS3ST6 CCL3 EIF2AK2 NAIP ERCC3 NPM2 IRF2 PPP2CA BCL6 PRKCB KIFC3 NPM1 MAPK14 KLC2 ITGA4 CENPE SRP9 POSTN DOLPP1 CRYGA MKRN1 TIRAP CCL16 CCL28 PRKCA CHRNA1 AZU1 SRCIN1 BFAR EZH2 GNAQ IL10 GCK NF1 ST8SIA2 KIF20B TGFB1 CRYZL1 CYP4F2 FKBP1A HUWE1 PTDSS1 SIRT2 GNG10 ATG4A MED21 SLC5A7 WNT11 POFUT1 CXCL9 MAPKAPK3 IL17C SLC27A2 POU4F2 F12 UQCRH ATF6 KCNK2 ZAP70 RPAIN MYH7 SRSF5 PIK3R3 PSME4 PRKX MARK2 DLG1 CCND1 CHRM2 SECTM1 SHC3 CENPU NDUFA2 SLC7A11 SYVN1 NECTIN4 MED27 TNFSF15 KIF13B DNM1L

Column: 41598_2018_25357_MOESM4_ESM.xlsx-Pathway_database-Unnamed_77
Caption: we queried the induced DE genes in the MSigDB database32. Nine of the top 1**5**  Supplementary table 5
Genes (495): MED30 SH2B1 TNFSF14 TXNRD2 MED12 ART1 KLHL2 PRDM9 AGFG1 NDC80 GHRL CHD1 CDK6 SIK2 CP NDUFA3 ITGAV PLCB2 PRKCG PRKACA CUL7 SOD1 GIT1 PRKCD TNC LTA PTPRT GTPBP4 TIMM8B DNAJC19 DYNC1I1 COL5A2 CENPH CYP3A5 IFNGR1 LUC7L3 IFITM1 RSU1 F2 GPS1 CRTC1 ATP4A PLXNA3 MYO7A PIK3CA GALNT16 PLK2 NPS PCP4 ICAM2 STEAP1 DNM1 TARBP2 SF3B2 PTDSS2 WIPF1 SIAH1 PLA2G2C PPP2R1A MAP1S PIK3CD UBA52 HSP90B1 ELF1 KRT31 MAP4K3 RPS6KB1 CDH5 CAVIN2 TRPC3 SIRT2 NUP205 BOC GFI1B SYNJ2 TYR PSMC2 BNIP3 FAM32A KDM1A MMP3 PPP2CA RABGAP1 MSH3 BMP4 NDUFS5 FOXG1 NDUFB6 CXCL2 COL9A1 NF2 CDC14A ARAP3 CD40LG UQCRFS1 CHST4 PPARGC1A SUPT4H1 WNT16 GRM4 TAB1 OCRL NR2F1 DYNLRB1 NCKIPSD CASP3 PRKACB BCLAF1 NUP50 NMUR2 SELENOS CLOCK CDKN1B KHSRP EFTUD2 GLMN E2F2 BIRC3 ELP3 LIMA1 PAX6 CTSG STAG3 TNFSF13 VAPA EIF2AK4 TGFB3 H2BC13 MAP4K5 NCF2 FOXE1 DMBX1 GNAS EIF2AK3 ITGA5 TRAF5 NFKB1 MAML3 GNG10 GDNF ALMS1 CRIM1 CALCA TFCP2L1 ANPEP CASP8 PSMA7 KCNIP2 TCF7L2 KCNJ15 CD4 FLNA HADHB MC4R CLEC1A MAP3K11 KCNJ12 RPL21 CD81 CCND2 FURIN ITGA4 STT3B CCL17 ANXA2 IL22RA2 GNG8 SIRT6 KCNJ5 DEFB104B CXCL13 HYAL4 CDK5RAP3 CASR AIFM1 CHRNA5 MAD2L2 CSNK1D PRKCA EEA1 GTF2H4 NDUFS4 KCNK3 MNT RNH1 CENPP TGFB2 DPM1 ATP5MC1 PI4KA TGFB1 SIGIRR CLCN4 PPIA POT1 BDH1 PRPF18 RACGAP1 ESPL1 EGF DGKQ BNIP2 NRAS GBP2 MED24 H4C16 PPP2CB PPY CLDN16 DDX19B DAPK1 IL18 F13A1 NF1 SYT1 NOD1 UQCRC2 ST8SIA3 GGH CASP4 LY6H ARFGEF2 COPB1 HAP1 ATG4B TUBGCP5 PIK3R2 RPL11 HSPA2 PRG3 HS6ST1 TARDBP ATP1A1 FECH TNFAIP3 EIF3D HRK RELA TNNT2 CXCL1 PIK3C3 TLR1 SLC7A2 DDX25 RPN1 HRH3 TTK MYH11 PKP1 HIF1A CDIPT BACH1 COQ4 RPS3 COG2 DYNC2H1 TP53BP2 CHMP1A VEGFA KCNE2 LCK DOP1B ELF4 CHRNA2 PTPN1 GSTM3 SRSF6 SMC1A IRF3 MAGI2 SLC35A2 B3GNT5 WBP2NL KIF23 MAPKAPK2 KLC3 ZBTB16 GEM IL1RN PPP2R3B NR6A1 PREX1 PLK1 PDGFB FYB1 FOXO4 CST1 HDAC10 RPL32 GABRB2 DLX6 NCR2 RPL18A GLS2 DCSTAMP SLC6A1 NOX4 TRAF6 FADS2 KCNA6 TBL3 PIGT F2R ADGRA2 KDSR PPT1 ERCC6 SLC22A11 CD3G ASF1A GSC2 MAPK1 SEMA3B NSD1 GABRG2 THBS2 VCX GAP43 SRSF11 ORC1 MYL4 PSMC5 SLC16A8 DGKH SHISA5 RCN1 GCK PDE4D NECTIN3 SKP2 ATF7 GNL3 IL18RAP ERN2 TGM5 CYB561 TNPO1 PHLPP1 RPL27 POLR3GL RAP1B FBXL4 DOLPP1 GLG1 CRYGD CCL5 RPA2 KLF11 ASMT RBMS1 MT-ND1 GNG11 CCL3L3 KCNK1 CD37 COL13A1 SRPRA CDH13 POGLUT1 RAB30 C4A LAMA1 SIAH2 TNF GOT1 OR13H1 MDM2 PLCB3 RAB14 SLC25A22 GRM8 EDNRB EXOSC10 FZR1 EP300 ING4 FGF2 POLA1 CHRM3 APH1A MYO6 BLNK GNPTAB WFS1 MRPS28 TAF11 PF4 GNRH1 PIK3R3 SCN4B PLA2G2E SHC2 SRSF7 EDEM3 PSMB5 HOOK3 RAD51 NEDD4 NUDT9 CYP4F3 RAC3 VAV1 ERN1 CXCR1 NPAS2 MYH9 SLC1A7 OR2A14 THY1 NUP107 CDH1 SHH KNG1 MSH2 CHRM2 UBB POLR2H GPHRA RPS6KA5 HNRNPH1 TUBA3D CUL5 ENAH POMGNT1 ATP5MC3 SF3A1 MAST1 SSTR4 GOSR1 H3C11 KCNIP3 NRF1 IGFBP7 PSMD6 PSMD8 GSTA2 AVPR1A SGCA PRKAR1A ELP1 FGF8 INSL4 DGKE NAPA IRS1 BPTF FSHR PSMF1 COL4A3 CDK9 KCNMB4 GNAI1 OPTC CHST15 EIF3B TKTL1 SNRPD1 ROPN1B CCNH SDCBP TPX2 PRDX1 GCM2 F2RL1 PYCR1 IL12A NPPA PIM1 GPX3 MBD2 HEXB BRCA1 CREBBP CEP192 RAC1 IL4 CLDN18 GCLC CCKAR CHD4 CCL2 PPARD GBA2 YWHAH PAK6 GUCY1A1 MAP3K5 PSMB3 RAN ZNF174 RPS5 NTRK2 POLR2C KRT12 PLOD1

Column: 41598_2018_25357_MOESM4_ESM.xlsx-Pathway_database-Unnamed_78
Caption: we queried the induced DE genes in the MSigDB database32. Nine of the top 1**5**  Supplementary table 5
Genes (481): DDX21 PALM RPS3A MNAT1 FBXO5 SNRPD2 PPARGC1B VCAM1 MAPK8IP2 FBLN1 RASSF9 EPHA5 DEFB103A CHST3 CD24 GABBR1 POLR3H CD40LG EIF2AK4 RAB14 FBXO22 EIF2S3 KAT2B ADGRA3 CCR1 RTKN NRTN MSX1 MYL6 GABARAP NPSR1 UGCG RPL27A PSEN1 SNCAIP PRKCD KIF5B TAF12 ITCH PTPN11 ZAP70 ARFIP1 MAPK8IP1 EIF4G2 MYL5 TP53 FAH CASP4 PLEKHF2 GABRG3 C4BPA GHRHR WNT2 RAC3 GTF2H1 GABRB3 MED26 SIX1 TUBGCP6 SCN5A MSC GSK3B CST2 PEX11A RB1 SHC3 OR2A2 TRIO YES1 KCNJ6 POLA2 KCNMB2 GPS2 RPL19 APLN MAPK3 PRKX PRR5-ARHGAP8 VAV1 OPHN1 TLR2 RPL37 PDE7A RAD50 FGF18 INHBA MC5R NCF4 ATP5PO SAMD4A RAB27A TNF ELP4 GNAI2 RPA3 COL6A1 UGDH PIGU ITGA5 PDE1A GNL1 PPM1A MARK1 CASP6 TRIAP1 COQ6 DAP TAB1 CSF1 DAPK2 F2 PPP2R1A PRKCG BIRC5 STIM1 BRCA1 NPY THY1 SLC7A3 EIF3C CRYM UBE2N DMBX1 PTK2B GFI1B SLC22A3 GUCY1B1 AOC3 MMP8 COXFA4 CCL4 KDR KRT32 FPR1 SF3B3 FOXI1 POLR1C KPNA1 EEF1A1 MAPK11 ERBB2 DGKG EREG SLC3A2 PIK3R5 POLR2I CD4 RACGAP1 PSMC6 GNG12 TUBA3E NECAP1 CAV1 GNG11 ATP4B UQCRFS1 NPEPPS CBX1 SDF2 PLA2G2F SRSF12 PPARGC1A RRAD CCND3 CETP ALOX12 ICAM3 SLU7 CYFIP1 ELF2 CNP PI3 ATP5MC2 GRK1 NDUFS6 COPB2 HNRNPH2 PRPF31 PYCARD HOMER1 GRIN1 KCNJ1 BRSK1 EIF3E PSMA8 CLCNKA DNER FADD TREH CHRNA3 GCK FRS2 RPS6 BAP1 RPS6KB2 NOX5 ELK1 BMP1 FGF2 PIK3R1 CCL19 LRRC4C MSH5 PSMC3 RAD1 MAP3K6 AIFM2 CHRNA1 CEACAM1 CEBPG MAP4K4 ITGB5 CEP250 CHRNA4 CD70 IL23A CSNK1E FOXF1 TGFB3 SNN CYP4F8 FAF1 GSTA3 HIF1A BMP7 VAPB KLC4 RBMY1A1 MSH3 PCSK1 CLDN19 E2F3 ZNF675 SOD2 REPIN1 PRKAR1B PSMD9 COG3 H2BC14 HDAC11 NEFH CHRM5 SLC44A1 PIK3CB GHRL FGF20 PSMB6 HCLS1 TUSC3 CDC16 EXO1 PRDM1 RCN2 CHRNA6 SLC6A11 IDH1 NRIP1 NCBP1 FZR1 RTP3 THBS3 TGFBR1 PIK3R3 NDEL1 TLR3 NTRK3 PML ADGRB1 CDK7 SRSF7 RAPGEF3 OAZ3 CD80 GNPTG SHBG GNAS DEFB105A DYNC1LI2 HINT1 MEF2A SHC1 MED13 HASPIN LPAR2 DPM2 HSP90B1 GBA3 TRAF7 PLCB4 TAOK2 TUBG1 SH3GL2 PRKCE CXCL12 TGFB2 ITGA6 TRPC6 POLR2D KIF25 PLEC CXCL16 PLA2G2D SMG1 LAMA2 YBX3 PTPRU CALR CREG1 COL9A2 TFEC CCKBR GOT2 MAST2 RIPK1 TJP1 NF1 BNIP3 PRKACB PSMB4 TGFA SOCS1 CTSS PLCD1 MT-ND1 MCM2 LCLAT1 KCNN2 SLC20A1 FKBP9 DUT TIMM9 ERAP2 NDUFB7 SEMA4F IL1A GALNT15 CXCR2 IFNGR2 METTL1 TESK1 SHROOM2 KIF11 TRAF6 CLEC1B SERINC1 SLC25A3 NR2F6 HTR1B NDUFA1 KCNK4 SF3A2 GHSR PLOD2 GZMA UHMK1 AGPAT3 CDS1 FTH1 LCK IL12B PIK3CG NUP214 ATP1A4 BPNT1 ATF7IP ATG4C GNAQ CCND1 HSPA1B RASA1 MED4 NUP133 ZNF177 ORC2 PPP2R1B ARCN1 SSTR5 SRSF9 CENPQ SKP1 ASH2L CHD2 ASPRV1 KCNJ3 GLUD1 PRIM1 IL6 ING2 GNRH2 NUFIP1 GIT2 KCNB2 KCNK15 SUGT1 COL15A1 TONSL IL2 ST8SIA6 CYP4A11 CYB5A CD81 BNIP3L CRY1 FGFR1 CNBP NSD3 RAD54B CDSN MYH13 CDKN1C KCNN1 MAP2K3 NCR3 CDKN1A CDC42 PDGFC DPM1 HDAC3 IRF4 GAA PPAT RPS6KB1 CNGA3 NUP54 GCKR FGF9 PAICS KLF12 CXCL3 PTTG1 IFITM2 DNALI1 AVPR1B SMC1A CHMP1A SYTL4 GNGT1 PSMD7 XRN2 IRF2 NME5 TNFSF13 DGKZ TNPO1 KCNG2 CPAP GML ODAM HCRT F13B GUCA1B UQCRH PAK5 H3C12 CDKN2A DGKI WIPI1 PLXNB1 ENPP7 NFYA PRELP ART3 KATNB1 WARS1 SGCB TNFRSF10B CHGB QDPR GTPBP4 RAN SUPT5H PIK3CA LUM OR13J1 MRPS35 NAPA GOSR2 CDK1 NUAK2 DNM1L BCOR

Column: 41598_2018_25357_MOESM4_ESM.xlsx-Pathway_database-Unnamed_79
Caption: we queried the induced DE genes in the MSigDB database32. Nine of the top 1**5**  Supplementary table 5
Genes (483): SLC6A12 PAK1 PLIN2 KLF7 PPP5C CBX5 ATG4D GSS LPAR3 GNG13 ALS2 GLP1R PSMD8 PIGV UQCRH SLC25A6 NUP153 GABRR1 NFKBIE TGFB3 PDGFD CTCF CYSLTR1 FURIN AP1G2 TGIF1 PRL PTPRZ1 CCL2 GZMB CIAO1 PLXNB2 TGFBR2 PAPSS1 SKP2 CXCL5 SERP1 PPP2R5A NOX1 EXOSC2 KCNK6 SOS1 MAP3K7 TGFB1 GNAI3 SAG MEF2C EMG1 DPM2 FIGLA CDK6 EGF DEFB105B RPA4 RPS7 RAD51 GAD1 FARS2 NR3C1 CDKN2A KLF4 CNGB1 XBP1 RPS4X EPGN CSNK1G2 RPS27A GSTA4 UBA52 CDC25A PSMD1 CEP290 OR14A16 ATP1B1 OCRL CASP6 GRK1 RALBP1 RAPGEF4 SLC20A2 RAP1A GRM4 KIF15 NPY MYO1E PSMB5 F2R FYB1 TPD52 HOMER3 NSL1 GLO1 CEP250 KCNC1 SSB VAX2 SRSF2 RAF1 CHST6 PQBP1 STT3A GHRL ADGRG6 PRKACG IL23R GRIN2A SMTN PFKFB1 PAM SHC1 DGUOK HCFC2 CCN1 POLR2E DCSTAMP AP2S1 GALNT18 RCVRN HDAC2 HGFAC PTPN12 POLR2J ARF6 OR10J1 NCBP1 NUP62 RPL34 CDX2 CLEC5A YARS1 PORCN COL9A3 HSPA9 BOC PSEN2 SIAH1 TSC1 NFAT5 HSPA1B ITGAM CDK5RAP2 RIDA GTF2H4 POLD1 IL20 SRSF9 DAP3 MAPK12 RARS1 PLA2G2E MAPKAP1 SOAT1 LGMN PSME1 PSMB7 CXCL2 FBN1 PHGDH EIF3F SEPSECS CLDN2 APLNR IL1B SF3B4 H2BC15 DOC2A CYB5R2 H4C1 POLR1E ENTPD4 PRIM2 TAB2 CREM INTS1 CCR10 HNRNPK ERN1 KIF11 AGTR1 PAX8 SLC7A10 PLAU TSG101 IL9 NFYB KCNH1 COPE MED30 PIK3R1 IZUMO1 SMG5 SLC44A2 NDUFA5 CASP7 CSF1R IL21 TAF1 POLR3K CTSW RAD17 SERPINF1 CEACAM4 KPNA2 UGCG LAMA4 GRK4 SOD1 RBFOX1 IGF1R BPTF TNFRSF1A P2RY11 PTEN REC8 SMC3 TRAF1 FBXO7 TRPC7 SERINC1 FLNA ASTL MDFIC COL6A2 WEE1 SKP1 IFNLR1 PRKCG OR2A25 ORAI1 PPT1 BMP10 SCN7A GSPT1 MATN1 TRIP6 ATP6AP1 CYP7B1 TLR4 PTPN6 CEL MLH1 MAPRE1 SGCD PSMC4 FTL GGA1 CHRNA4 DEGS1 MED14 GNRHR COL16A1 CHRNA7 GPT CCNH TRIM13 TUBGCP2 SPTA1 RAB35 PLOD3 PRKAR2A GLUD2 MAP3K20 GULP1 ARHGAP27 SLC7A5 VTN PIK3R5 EFTUD2 EVL PRPF8 SORBS1 HPGD PYGL BARD1 NEFL HELLS ATG12 MINK1 PPP2R2A DYNLL1 IDH3B SUMO3 NSD1 MXD1 HTR1D BIRC6 PRKN CDX1 RPL37A ITGA6 TONSL AIFM3 ESRRG F2 CARD8 GNAZ NOL3 UQCR11 BAIAP2 TMED10 NDUFA13 CCND2 CENPT CHD3 FOXL1 CNR1 RPL32 HCRTR1 SF3A3 CD70 PIK3CB BNIP3L NDUFB8 PPP2R1B BNIP1 EIF4A3 FGFR4 RPL37 CFHR4 POLR1A CXCL9 CRYZ GUCA2B COG7 TTK EPHA8 GLA GNL3 RAB27A TNF ICOS KEAP1 IRF5 DPM3 CST3 TNNC1 KATNA1 IFNK GTPBP1 PRG3 GNS COQ7 KCNN3 GLB1 GLMN RAC1 REV1 GABRG2 CRIPTO CHRNA10 KCNK1 FAS ELF3 FLG CDKN2B SLC33A1 MYL6 GTF2A1 COMMD7 RCC1 ATP5MC3 FGF21 PDCD1 PLA2G3 TUBA4A GCLC NPY1R RPL28 DOLPP1 GRK5 GCK TAF13 MARK2 PDK1 KCNMB4 EIF2B1 RACGAP1 IFITM3 KLF10 UQCRHL CCL5 FGFR1 MCM3 GPX1 BICD1 GABBR2 FOXN3 MSH6 XDH CSF3 CLCNKB ASGR1 SRPK2 CXCR3 GYS2 KRT34 PSMB1 EIF3D DGKI GNGT2 MT-ND2 MYBPC3 PYDC1 TRAPPC4 CD74 TGFBR1 NDUFS7 NCBP2 TPR FOSB IL1RAP RPS6KB2 CETP PRSS2 MAP4K5 NAPG PRMT7 PMAIP1 C4BPB DDX23 CCDC88C NRF1 KGD4 PDE7B PACSIN2 REG3A HMGCL MAPK8IP2 VASP NUP42 MCHR1 CD40 POLR2K KCNJ10 SLC35B2 CXCL13 THBS4 CNTN4 RRAGC TACR1 CD81 CAV1 BST2 HS6ST2 HRH1 ELL3 SLC22A4 IRF7 DGKK CCL17 LPAR2 DAPK3 CD276 PITRM1 MMP9 DMC1 WNT2B GET3 ZNF189 POSTN GNG12 ATP6V0A2 YWHAB MYO15A PTH VAV2 RB1 PDE1B PLCG1 ORC3 CDKN1C MED6 FOXF2 KCNJ4 MYH14 TLR6 TRIM23 ELF4 EEF1B2 KIF2C RTP4 AVPR2 TOMM22

Column: 41598_2018_25357_MOESM4_ESM.xlsx-Pathway_database-Unnamed_80
Caption: we queried the induced DE genes in the MSigDB database32. Nine of the top 1**5**  Supplementary table 5
Genes (483): RPS4Y1 EIF3G SOS1 EEF1D RAF1 CYB5R3 SOD1 CLDN16 RAP2A UBE2C MCHR1 GSTA5 HMGB1 KCNQ1 GSTZ1 TLR6 AXL TGFBR2 FYB1 DPYSL2 CST5 NUP85 DCN COL6A3 LPAR3 HBA2 NECAP2 PSME2 ADGRV1 WNT3 ATAD5 CCND3 SMURF1 CDC25B PTGDS RPL21 FAF1 MAST1 NCBP2 PPP2R5D H4C2 GYG2 AIP PDE10A CDSN BLM NDUFS8 CCL20 TTN ITGB3 IFNW1 SLC22A1 TRAF2 SHC2 CASP8 PRKX PDPK1 GALNTL5 SEC62 BMP10 RAD21 FLT1 TPR TNC OR14C36 SPTAN1 NUDC BTK IRF8 KIF18A LDB1 PIK3CB MED7 PPIB UBB SFTPD DEGS1 DGAT2 CXCL3 CD24 BMP2 GUSB CXCR4 CTNNBIP1 BOK TIMM10 VWF HASPIN DEFB106A ELF4 RPL10L CEBPG PRKAR2B DMRT1 HRH3 PSENEN SCN9A SUV39H2 PPARA CFTR DGKQ INHA TMEM8B TAC1 KCNJ5 GNG13 MAPK13 CDC25C HCRTR2 PDK1 TRIM38 CSNK2A1 GABRA1 MLH3 MAP3K8 MXD4 ATP6V1A STK11 PSMA1 KCNC3 AMACR IFNL1 RPL37A EIF5 ASPH TAF10 DLG1 ZNF202 MDM2 CEP135 HGFAC GABRG3 SARS2 RPL29 VCP SMG6 MCM4 GRB2 KCNN4 NFATC1 COLEC12 KIF13B EPHB2 KCNMB1 PPP3R1 VAV1 KLHDC3 PSMC5 TNFRSF10A HPS4 THBS1 PRPF6 MARK1 PIK3CA FH CHRNA6 BRAF KIF3B MYO3A CRK APOA1 RPS27A POLD2 FMR1 CTBP1 TMX1 PTPN14 PLN NOTCH2 REV3L ARFGAP3 COPB1 NDUFB9 PSMB10 CSF2RB LAMB1 NEFM GOLGA3 CETN1 ATP5PO POLR2A NUFIP1 GLRA1 ERN2 PITPNM1 DAPK1 POLR2F CCNC MTNR1A HMGCR CTNS CD40LG SOAT2 CCNA1 CX3CL1 BNIPL TGFA OR7C1 EXOSC7 KHDRBS1 ADGRG7 RAC1 NOX3 POLR1B DPM3 ZBTB17 RPS8 COPG2 AGTR2 CDKN2A REPIN1 DGKK UGGT1 TUBGCP5 ICOSLG MED17 EPAS1 TRA2A PLA2G2F GLCE MKNK1 CELA3A PRDX6 KCNH2 ATF6 NFKBIL1 SLC33A1 SBF1 INHBA RBBP4 NPY2R GAD2 COLQ TACR2 NFYC ATP6V0A4 TPX2 RALGDS OPTN ATP1B3 UQCRHL MAPT COL4A4 DYNLL2 CHRNB1 PPM1M MYH6 GYS2 SPC24 ELP2 TUSC3 HSPA9 CCR2 PYGM PICALM PSMD10 ARL6IP5 HDAC3 GTPBP4 OGDH APC CEP41 EIF3E PLA2G4A NUP155 KCNK17 RAB3A SEC11A EIF2B2 TNNI3 ROBO1 CEBPA CHRNB2 GCNT2 SGCG TCF7 RAC2 GNG2 LHB VAPA PIGY BATF3 GGN PLCG1 PRIM1 REPS2 BTC FGFR2 MED4 CDC42BPA THRB GSN CXCR2 PIK3R2 SLIT1 IDUA COX10 IL3 BNIP2 IFNA1 IL21 CXCL6 CERK UQCRQ MUTYH HRH2 STT3B F2R SHC1 TRIP6 PAPSS2 CD74 FOXH1 CIRSR WAS ERCC2 NPY1R DUT SLC7A6 IRF6 TNFSF10 CCKAR PTEN GTF2A1L CHD4 PLXNB3 SLC9A6 RRAS PPARD SLC44A2 KRT5 CHRNA4 CDKN2D GHSR NDUFA2 IL20 GCA GTF2H1 ITGA7 RAB14 DYNLL1 SSRP1 HNRNPL FOXO4 PDGFRA GNE GRIN2C SLC6A14 CCNA2 TOMM34 ST8SIA2 OR2A4 GPT2 MED1 GEM ORC4 PI4KA H2BC17 INTS10 GNAS EGFR PRMT8 CARTPT PCBD2 CD28 HTRA2 EXT1 HDAC8 DCLK1 PPP2R5B CNR2 KCNK7 F2RL1 SHH BAX FGF22 STARD3 MYH15 RPL38 GRK4 PRKACA CKLF DSE TLR7 HTR1E CHST7 FYN SRC FXN EIF2S3 CXCR3 SCG5 CASP7 POLR2K CEACAM8 RAD51C RER1 HFE SRSF4 PRKCA PJA1 PCSK2 SF3B5 VAV3 CHRNA1 PKLR SLC22A7 ELK1 GPR132 SRSF1 CDKN2B COX11 SLC7A11 OSBPL1A FOSL1 NDUFA6 GIPR MLST8 CRABP2 GLI2 IL24 GNRH1 EPHA5 ATG7 CYTH2 PTH1R MAPK8IP3 SURF1 AP1S1 PSMB8 COL18A1 GRK5 SAA1 XPO1 TAB3 TUBA8 TRAT1 HS6ST3 YIF1A KPNA3 GRIN1 MYH9 PLAA NUP107 FOXL2 CLDN20 SLC44A3 PSMB6 RAB35 ATG3 PTPRC HPRT1 PSIP1 MSTO1 LANCL2 KLHL13 TAF2 CCL2 EZR MT-ND3 SF3B1 FCN3 GABRR2 PDIA3 RASA1 ZAP70 C5 DDX24 PLAUR PRMT5 GAPDH RBPJ PIK3R1 MYO1A MYL6B CDH13 IL6R NR3C2 HSPB1 LCP2 KCNJ12 PSMD9 PRELP

Column: 41598_2018_25357_MOESM4_ESM.xlsx-Pathway_database-Unnamed_81
Caption: we queried the induced DE genes in the MSigDB database32. Nine of the top 1**5**  Supplementary table 5
Genes (472): BMP2 DLG2 CCNO H4C3 PSMD11 OXA1L RPL3 LAMC1 PNMA1 HTRA1 HTATIP2 FBLN2 PSMB9 INSR COL9A1 DEAF1 F2RL2 PJA2 BTG1 ATP12A GADD45B MID1IP1 H3C1 RB1 QPRT PLXNC1 RHOT1 COPZ1 CCNB2 SLC22A11 CHST8 GOLGB1 PSMB7 NFATC2 MYO3A NUP188 UGGT1 IL17F PLA2G4B CELA3B PSMA2 MKNK1 AMFR LDB1 GNAT1 LDB2 GCNT4 MED6 TUBAL3 FPR1 KCNC4 MYL9 NF1 HIP1 PKN1 EIF4A3 PHF5A EGLN1 SUPT16H GAPDHS RAB6A MTX2 BOLL GNL1 IFNA10 SCNN1A FOXN2 CXCR5 TACR3 GLP1R MYO6 GALNTL6 IL26 MXI1 MAPK14 NDUFV1 SP1 AP2S1 CEBPB EPC1 CST6 EIF2B3 CD74 RANBP1 EDDM3A KCNH3 GLI3 PAX8 SEC11C KATNA1 MCM5 MED21 WNT3A DMRT2 CETN3 HPS1 PARN RAD23A CDO1 SRSF10 RAC1 DGKQ IL6 GABRR1 HOMER1 SPCS1 MND1 UBE2D2 ATG7 NDUFA6 HTR1F DPYSL3 GABARAP NUP133 KPNA4 KCNJ14 PIK3CA HSPB1 ZBTB16 ECE2 BCL10 SLC25A11 DHPS COMP CHRNA7 RASD1 PFKFB1 GTPBP6 RAB7A ZBTB17 PDE10A POLR2L EBP RGN CSTA RPL38 ATP6AP2 KIT RAD1 OR14I1 GRIN2D PRRX1 CCL23 SKP1 CHRNB2 KLHL20 BCAS2 TNFRSF10B BOC RAB26 ZBTB7B SQSTM1 PDIA3 GDA APOC3 FOXO1 SLC7A7 PSMD14 UQCRQ ADGRD1 ORC5 GNRH2 PRKCA SHC3 SMC1A TRIAP1 KRT6A KIF11 ARFGEF1 ITGA4 RAC3 FLT3 PTBP1 SYCE1 CXCL16 MYO9B GABRA2 KLK3 PRKACB NUF2 GNS RAB27A GLIS1 SLIT2 COLQ POLD3 CTBP2 DDX47 CEP164 INHBA GSK3A MARK2 RPS5 GALR2 AIF1L CDKN2B MDM4 PIK3R2 CRIPTO GYS2 SCLY MYH7 IFT88 TAF11 KL ATP1B4 HSPG2 SLC9A6 GFI1 TRPS1 SIAH1 UGGT2 PLD1 FZR1 GAD1 PRDM4 NDUFA7 MYH2 POP1 CASP10 CLDN22 SPTB NUP88 FOXE3 TAF4 CEP57 PRIM2 TIMM13 GRIN2B CCKBR PLA2G3 TAMM41 RPS9 HDAC4 B3GNT3 TCF7L1 PPP1R12B TNN FARP2 GNA15 LPCAT1 EPHB2 RPS6KA3 GLA SLC8A1 CUX1 DEFB106B IRF7 SF3B6 GSTM1 MCHR1 CRP OCLN PRKACA PSME1 TIMP1 INTS12 ELP3 CXCL9 PSMB2 PRSS2 COPB2 UBE2A GPX1 KCNK9 HCLS1 ATP6V1B1 PTPN18 XRN1 LEFTY1 MTNR1B EIF3F SLC7A5 RIPPLY1 RPL39L PIK3R3 ELF5 SERPINA10 CXCL5 NLGN1 ICMT MAST2 FGA CXCR4 KIF1A PPP2CA MAPRE1 NPLOC4 YWHAE NR4A1 GRK6 AIPL1 CYB5R4 IL25 DOCK1 ATG12 BLZF1 PIGZ PCSK6 CCL21 COX11 IL10 NHP2 RHOA CERS1 HRH3 RAE1 ATF6 CNGA3 RBBP8 TYRO3 VAV3 CCNT1 MT2A HBB FPGS KCNJ6 TRIP6 ROBO2 CDC37 EFTUD2 CD36 UNC5C SLC44A4 TRA2B UBE2C THBS1 USE1 NPY2R PRKCD PLEKHF2 SGCA ELL3 SRSF5 KIF20A PRSS1 PDE11A RYR1 CYTH3 MED12 BUD31 ATP6V0B VCL CREB5 IGF2BP2 PSME4 GNG3 PDGFRB EIF3H CENPF FOXD3 POLR1C MITF MAP3K9 CKLF CITED1 ERBB2 CD80 MT-ND4 UCP3 CDC42BPB RAPGEF1 IL5 HEXA NDUFC1 OPRD1 BNIP3 PSMC6 SEC63 GRK5 EML1 GRHPR PLCB1 PIK3C2A BRSK2 RECQL STRADA CXCL12 ARSB LHCGR RREB1 TSPAN6 GTPBP1 GUSB CRTC1 ST8SIA3 TRADD CD276 GPR17 SMURF2 JAZF1 GNAQ CASP8AP2 PPARG RFC1 DAPK2 KCNQ1 ATP6AP1 PLA2G1B ITGA8 CCR3 CDKN2C PIK3CB SIGIRR TBK1 RAF1 PEDS1-UBE2V1 GNPDA1 TLR6 DGAT1 CDC25C C6 DMPK TACR1 CDK1 POLR2G RPL39 FGF23 RELA RASSF9 EXT2 TLR8 GTPBP4 COX15 ZBTB18 TIMM50 ERCC3 BMP4 SPEG CHMP1A CDH13 OR2A42 TONSL PTGES HEXIM1 HMGCS1 TUBGCP6 COL1A2 HNRNPR MTOR PPP2R5C NPM1 FGFR3 SPC25 CASP8 KCNMB2 PTGES3 CLCF1 CHRNA1 TRAF3 APC2 GNG2 SEMG1 CRH PHLPP1 TNNT2 KIF3C GTF2F1 IL31RA TAPBP RAB3A SYP CHRNA5 IDE SMG7 PSAP SOD1 KCNK3 SLC6A15 MKNK2 STAT5A RPL34
